Paper: PMC10266043
Source: Rummagene, which extracts columns of genes from supplementary tables. Genes are given as human symbols even where the study used another organism, and not in the table's order.

Column: ijmsv20p0836.nxml--TF
Caption: cuproptosis-related biomarkers and eight core transcription factors were displayed by the axis chart (Figure **1**)  TF regulation of hub DE-CRGsSP1CEBPDEGR1KLF4MSX2MTF1NFE2L2PPARD
Genes (8): CEBPD, EGR1, KLF4, MSX2, MTF1, NFE2L2, PPARD, SP1
